Paper: PMC12484077
Gene lists read by software from the paper's tables and supplementary files (Rummagene). Names were converted to human gene symbols, whatever the organism studied; row order is not kept.

Column: 41563_2025_2297_MOESM1_ESM.pdf-2-Unnamed_0
Genes (6): C3, C4A, CKLF, TBL1XR1, POLR3G, C2
